Paper: PMC6255906
Gene lists read by software from the paper's tables and supplementary files (Rummagene). Names were converted to human gene symbols, whatever the organism studied; row order is not kept.

Column: 41389_2018_103_MOESM9_ESM.xlsx-T4_Pathways-Unnamed_3
Caption: genes through examination of mRNA correlations (Spearman r > 0.15, 5838 genes, Supplementary Table **4**)  Supplementary Table 4
Genes (111): GSK3B TGFB1I1 PHLDB1 POFUT2 S100A4 HEY1 WNT16 SIX2 TCF7L2 WNT2 RTN4 DAB2IP CTNNB1 DAG1 HEYL TGFB3 FOXA2 AXIN2 BASP1 TGFB1 FUZ LOXL2 GCNT2 STRAP TRIM62 EFNA1 PPP2CA TWIST1 WNT4 GATA3 TGFBR3 VASN ALX1 SDHAF2 MSX2 EPHA3 SFRP1 SDCBP NOTCH1 AGER PBLD WNT11 HEY2 GSC TMEM100 SOX9 FZD7 RBPJ FGFR2 ERG GLIPR2 LEF1 TRIM28 TGFBR2 SNAI1 LOXL3 CITED1 SACK1D HDAC2 NOG SMAD4 SALL1 TGFB2 EPB41L5 SNAI2 OLFM1 BMP2 DAB2 HPN WNT5A HMGA2 HNRNPAB SERPINB3 LRP6 FOXA1 TGFBR1 ADAM15 ZNF703 COL1A1 FGF8 SMAD7 LIMS1 ELL3 BCL9L EOMES SMAD2 BMP7 PHLDB2 WWTR1 CRB2 WT1 CLASP2 HAS2 CLASP1 BAMBI CUL7 DACT3 EZH2 BMP4 TCF15 MSX1 OVOL2 SMO HGF HIF1A MAD2L2 FOXF2 NKX2-1 GREM1 PAX8 SMAD3

Column: 41389_2018_103_MOESM9_ESM.xlsx-T4_Pathways-Unnamed_7
Caption: genes through examination of mRNA correlations (Spearman r > 0.15, 5838 genes, Supplementary Table **4**)  Supplementary Table 4
Genes (340): RAB7A NHLRC1 CHMP3 RPTOR GABARAPL1 ANXA7 RBIS FGF7 ATP13A2 MLST8 PRKAG2 ADAMTS7 EI24 BNIP3 DNAAF2 NPC1 UBQLN4 LAMP2 USP10 IHO1 ITGB4 ULK2 ARSB VPS4B CTSA COX8A H3C7 TBC1D25 SERPINB10 TMEM39A ULK1 CHMP4A TMEM39B VDAC1 WDR45 RRAGA FIS1 RHEB RAB1B LRRK2 PFKP TSG101 PIK3CA CISD2 TMEM203 SNRPB TCIRG1 PACS2 UVRAG WIPI2 TECPR2 SLC35C1 VPS37C TOLLIP MAP3K12 VTI1A TEAD4 HSF2BP CHMP6 CDC37 C5 VPS33B UBQLN1 UBC LENG9 EPM2A RGS19 STX12 NEFM TRIM5 EIF2S1 SLC1A4 OBSCN MBD5 PARK7 RNF41 DRAM2 CHMP2B NDUFB9 ZNF189 ZFYVE1 RAB33B TRAPPC8 VPS33A IFI16 RAB24 GMIP TBC1D17 MFN2 TMEM74 EPG5 RRAGC KRT15 CHMP4C LARP1B TFEB MTOR H3C2 TMEM59 MAP1S IST1 DYNLL1 PRKAB1 NBR1 BLOC1S1 PINK1 HCAR1 FUNDC1 SLC35B3 MYLK ULK3 TOMM7 FANCC VPS41 CALCB USP13 ATG16L2 ALPK1 STAT2 CD163L1 ABL1 LIX1 VPS28 GABRA5 ATG2A VAMP8 MAP1LC3B ATG13 H3C10 MTMR14 SMURF1 H3C4 VPS25 ATG4C RIMS3 RRAGB USP30 CSPG5 KCNK3 ATG9A ATG7 BNIP1 LAMTOR2 FUNDC2 PDK1 DPF3 CHST3 ATG2B S100A9 HSP90AA1 PRKD2 AKR1E2 MEX3C DZANK1 CTSB TXLNA STAM FAM13B CLDN7 TMEM208 OPTN SH3GLB1 ALKBH5 RAB1A CLVS1 ZNF681 H3C6 ATG9B VTA1 GABARAPL2 CLEC16A H3C3 PDK4 LGALS8 MAP1A TBC1D5 ELAPOR1 FBXO7 MRPS2 C9orf72 PIK3C3 LAMTOR1 UBA52 H3C8 TM9SF1 SIRT2 ATG3 HK2 CALCOCO2 REEP2 PEX3 ATG5 HGS RB1CC1 XBP1 WIPI1 CRNKL1 FXR2 VPS39 PHYHIP DAP FNBP1L GABARAP ATG14 CHMP2A TECPR1 MRPS10 SLC1A3 SNRPB2 VPS11 RAB12 UBQLN2 NRBF2 PIK3R4 ATG16L1 SESN2 SLC37A4 HDAC6 SNAP29 TOMM20 IPPK MAP1LC3A H3C11 LIX1L ITPKC VPS37B KCNQ1 CLN3 LSM4 CTSD SRPX MYH11 FAM131B NR2C2 MDH1 PSEN1 BECN1 RBM18 UBB SUPT3H REP15 VPS16 FGF14 P2RX5 RNF185 VPS37A ILRUN LRSAM1 H3C1 ACBD5 NUP93 VPS36 FANCL FANCF SQSTM1 ZNF593 BOC MTMR3 ASB2 MYOM1 LAMP1 ATG12 STOM DRAM1 STX17 PI4K2A SLC25A19 HSPA8 CAPS LAMTOR3 PLOD2 PRKG1 TP53INP2 YIPF1 TNIK MAP2K1 ANXA5 CHMP4B RAB23 TOMM5 DKKL1 MARK2 STAM2 ZCCHC17 MFN1 CA7 PRKAA2 STK32A STK11 SNRPF RFWD3 SPATA18 FOXO1 SLC22A3 SNF8 VPS18 PEX13 TMBIM6 VPS37D NTHL1 WDFY3 MTSS1 VTI1B PHF23 HAP1 ATP1B1 PLEKHM1 C1orf210 SNX14 VPS4A ATG10 TP53INP1 ACIN1 PNPO KRT73 ATG4D VMP1 LMCD1 TOMM40 KRCC1 FGFBP1 RPS27A H3C12 S100A8 TOMM22 HMGB1 ZKSCAN3 CHAF1B SNAPIN PPARGC1A AMBRA1 ATG4B ATG4A PRKAB2 PRKAG1 PRKAA1 SNRPD1 TRIM17 PIK3CB RRAGD

Column: 41389_2018_103_MOESM9_ESM.xlsx-T4_Pathways-Unnamed_11
Caption: genes through examination of mRNA correlations (Spearman r > 0.15, 5838 genes, Supplementary Table **4**)  Supplementary Table 4
Genes (357): LRP5 MAD2L2 ARTN FZD1 FZD9 CNOT2 RUNX1 DISC1 ETV5 PHLDB1 YAP1 MSX2 SEMA3A FGF8 NUMB SNAI2 SEMA4B PBLD WNT3 LIG4 DAG1 COL1A1 BCL9L HHIP HNRNPAB TBX2 DAGLB OVOL1 MEOX1 LOXL3 STAT3 FBLN1 HIF1A FZD7 CLASP1 TIAL1 EPCAM CTNNA1 HMGA2 SIX2 HEYL KCTD11 SEMA4G POLR2J SOX6 POFUT2 WNT7A SPI1 EPB41L5 TWIST1 WNT2B WNT4 EDNRB ING2 RBPJ FGF9 PBX1 SALL4 AXIN2 LAMA5 ARIH2 RAB10 SACK1D EPHA1 NOTCH1 IRS2 WNT16 ZSCAN10 HAS2 MEF2C TACSTD2 LOXL2 SFRP1 HES1 SEMA5B EOMES NDE1 MAPK1 HAND2 HOXD4 POLR2A MTF2 RDH10 BCL2 S100A4 SOX9 WNT2 DAB2 SOX18 NODAL CX3CL1 CYP26C1 STRAP NES SOX10 ABCB1 FRS2 FOXF2 DOCK7 VASN SEMA6B SMAD7 SHH SEMA4D CUL4A ADAM15 WNT11 CTC1 SMARCD3 FOLR1 PLXNB2 SRF FOXP2 SALL1 ASPM HDAC2 CX3CR1 PPP2CA ZEB2 ZIC3 GATA6 TCF7L2 GBX2 XRCC5 SMAD3 WNT7B HMGB2 FGF10 OSR1 EFNB1 AGER NFIB GATA2 CHD2 CLASP2 GSK3B CTNNB1 HGF SETD2 SNAI1 GPM6A HHEX TGFBR2 DCT NKAP ZNF706 EPHA3 SDHAF2 TGFB1 NF2 GCNT2 MSI2 SEMA4A POLR2C WWTR1 ETV6 POU5F1 EIF2AK2 RAF1 NKX2-5 HOXB4 NUMBL ZNF703 FGF13 TBX1 NRTN PITX2 TGFBR1 POLR2H TRIM6 ERCC2 FOXO4 RNF43 NKX2-1 SEMA6D CUL7 PRICKLE1 SEMA3C NRP1 ZEB1 SETD6 REST PDCD2 MYCN KITLG RET RACGAP1 GPC3 SEMA3F A2M POLR2D JARID2 KDM3A PDX1 FOXC1 CTNNBIP1 HEY1 KIT SOX2 GREM1 KDM2B ZNF281 BAMBI OVOL2 SOX4 BCL9 SOX11 MYOCD GLI3 LRRK2 SHOX2 STAT1 GATA4 SERPINB3 ID4 DAB2IP ECE2 FRZB EFNA1 FZD3 CHRD RUNX2 FGF2 SEMA7A TGFB2 PDGFRA NOG WNT10A MYC CD34 TGFB1I1 CNOT3 EPAS1 GLIPR2 PTPRC SMAD2 PSMD11 BMP2 VPS72 TRIM62 ERG CUL3 HES5 PAFAH1B1 LDB1 SEMA5A DGCR8 RTN4 FOXC2 ISL1 ALDH1A2 BRAF TGFBR3 CRB2 POLR2G VANGL2 NTF4 ETV4 LIMS1 SDCBP NFE2L2 POLR2E SKI HPN POLR2L SEMA3D BMPR1A DRD2 ELF5 EML1 SEMA4F NANOG LIF SHC4 PHACTR4 SMO ZHX2 VAX1 ACVR1 ELL3 DACT3 TEAD3 DMRTA2 KDM1A LTBP3 NRG1 SIX1 MECOM SEMA6C KLF4 FOXA1 FBXW4 FGFR2 PAX6 SAV1 BMP7 HEY2 BMP4 WNT10B ZFP36L2 EDNRA VEGFA CNOT1 TMEM100 PDGFA POLR2I FGFR1 FUZ ACE OLFM1 SMAD4 PRRX1 SOX5 PHF14 POLR2B NF1 LEF1 ALX1 ZNF335 POLR2F HTR2B ZNRF3 JAG1 DAGLA MAPK3 SEMA4C SART3 HOXA7 VEGFC GSC CORO1C TP63 FGF7 FOXA2 PUM1 LRP6 FOXD3 TBX3 POLR2K PAX8 KLF10 SIX4 WNT5A EDN1 PHLDB2 CDK6 TRIM28 EZH2 SEMA3E TERT SEMA6A ELAVL1 PTN SIRT6 ALDH3A1 TGFB3 MSX1

Column: 41389_2018_103_MOESM9_ESM.xlsx-T4_Pathways-Unnamed_15
Caption: genes through examination of mRNA correlations (Spearman r > 0.15, 5838 genes, Supplementary Table **4**)  Supplementary Table 4
Genes (154): SFPQ TGFB2 TFDP1 NFATC4 PLAUR GSK3B E2F1 YWHAG PPP2R1A RIPK3 PYCARD PRKRA HRK PPP1R13B GSK3A BCL2L11 STK4 SIVA1 LGALS9 YWHAQ TFAP4 PML PDIA3 BCL2L14 YWHAB PPP2R1B MAPK8 INHBA TP53BP2 TP53 FAS TPD52L1 SFN DEDD2 SMAD3 S100A8 SKIL FBXW7 INCA1 FIS1 BAD ATF3 TNFRSF10B BCL2L1 NACC2 CAV1 S100A9 TRADD SIAH1 CASP8 RAD9A PPP1CA RPS3 MAGED1 PRKCD NOX1 FADD NHERF1 TNFRSF10A PIAS4 TRAF2 TNFSF10 UBB PPP3CC CIDEB ING5 MLLT11 BBC3 APAF1 RBCK1 CASP2 BAX HTRA2 DAB2IP PMAIP1 BMF CTSH ITM2C PDCD5 TRAF7 BCL2 MAPK9 INHBB TP63 YWHAE MAL CLU MOAP1 TNFSF12 FAM162A TRIM39 MCL1 SOD1 PLA2G6 RET PAK2 NF1 TGFBR1 SFRP1 NCK2 NCK1 BIK STK3 IL20RA BNIP3 RIPK1 PPP3R1 CTSC BCLAF1 SRPX SERINC3 BCAP31 PINK1 NKX3-1 SIRT1 PARK7 NMT1 PPIF CYLD PTPN2 DNM1L PEA15 COA8 LTBR WWOX MSX1 TIMP3 DYNLL1 PLAGL2 DAPK3 CRADD LCK BMPR1B PTEN DDIT3 CTNNA1 JAK2 MMP9 BID TNFRSF12A YWHAH BCL10 MFF TP53INP1 TP73 YWHAZ ZNF205 FAF1 BAK1 PLEKHF1 HYAL2 THBS1 AGT GSN

Column: 41389_2018_103_MOESM10_ESM.xlsx-T5_CBX2_ALDH-Supplemenatry_Table_5_Wheeler_and_Watson_et_al_2018
Caption: genes from TCGA against a published stemness gene set (Supplementary Table 4). We observed 2**5**  Supplementary Table 5
Genes (8): ALDH2 ALDH3A2 ALDH3B2 ALDH9A1 ALDH1A3 ALDH1A1 ALDH3A1 ALDH3B1

Column: 41389_2018_103_MOESM6_ESM.xlsx-T1_CBX2_RPPA-Supplemenatry_Table_1_Wheeler_and_Watson_et_al_2018
Caption: of CBX2 in TCGA HGSOC samples conveyed both a significantly worse disease-free survival (DFS; **1**)  Supplementary Table 1
Genes (5): INPP4B PEA15 EIF4G1 TGM2 SCD

Column: 41389_2018_103_MOESM11_ESM.xlsx-T6_Primers-Supplementary_Table_6_Wheeler_and_Watson_et_al_2018
Caption: the Luna Universal One-step RT-qPCR kit (New England BioLabs, Ipswich, MA) on a BioRad CFX9**6**  Supplementary Table 6
Genes (8): SOX4 NOG MYLK ALDH3A1 TNFSF10 ALDH3B1 ALDH2 CBX2
